Paper: PMC9655082
Gene lists read by software from the paper's tables and supplementary files (Rummagene). Names were converted to human gene symbols, whatever the organism studied; row order is not kept.

Column: foods-11-03396.nxml--Unnamed_0
Caption: the textural properties of the different cooked hybrid meat sausages can be found in **Table 3**  The texture profile (TPA) and Warner–Bratzler analyses (values show mean ± standard deviation, n = 27)F1F2F3F4F5F6F7F8F9
Genes (7): ATP5PF F7 F2 F5 F8 F9 F3
